Paper: PMC5865120
Gene lists read by software from the paper's tables and supplementary files (Rummagene). Names were converted to human gene symbols, whatever the organism studied; row order is not kept.

Column: 41598_2018_Article_22913.nxml--Cytokines
Caption: Human cytokine Th1/Th**2**  Circulatory levels of inflammatory cytokines in the study subjects as assessed by multiplex assayIL2IL-4IL-5IL10IL12IL-13IFN-γGM-CSFTNFα
Genes (5): IL5, IL13, IL4, IL10, IL2
